Source: Rummagene, which extracts columns of genes from supplementary tables. Genes are given as human symbols even where the study used another organism, and not in the table's order.

Genes (33): ABCC5, ATP7A, BLTP1, CDK12, CILK1, CLIC5, DDX20, DNAAF9, DNPEP, ERLIN1, EXOC6, FABP5, HLA-F, MIER1, MT1X, N4BP2L1, NASP, NKTR, NUBPL, PCTP, PRKAR1A, PSME4, RECK, RFX3, RUNX1T1, SLC30A5, SMC6, SPART, TNNT3, TUT4, UBAC2, UGGT2, WDR44
Column: supp_gkw703_nar-01430-a-2016-File009.xlsx-REGULATED_EXONS-Unnamed_3
Caption: SUPPLEMENTARY DATA

Genes (12): ABCC5, RECK, RFX3, SLC30A5, SMC6, SPART, STAC3, TNNT3, TUT4, UGGT2, USP12, WDR44
Column: gkw703.nxml--Gene_symbol
Caption: subjects (Figure 1A). Forty six missplicing events were found in 39 distinct genes, including 1**2**  Splicing defects are present in oculopharyngeal muscular dystrophy including alteration of TNNT3 alternative splicing of exon 16 and 17. Exon array revealed several splicing defects, including 12 cassette exon events. TNNT3 was the first hit on the array with the highest splicing fold change index. A manual inspection allowed the filtering and classification of exons predicted to be differentially includedTNNT3RECKZCCHC11SPG20RFX3UGGT2USP12SMC6ABCC5WDR44STAC3SLC30A5

Paper: PMC5159528
